Paper: PMC9849697
Gene lists read by software from the paper's tables and supplementary files (Rummagene). Names were converted to human gene symbols, whatever the organism studied; row order is not kept.

Column: fpsyg-13-1015987.nxml--Calibration_anchors
Caption: the threat of fsQCA parameter setting. The results of robustness tests are shown in **Table 5**  Results of robustness checksMax, Mean, MinC2C3C4C5C690th, 50th, 10thC3 subset0.84/0.75
Genes (5): C2, C5, C6, C3, C4A
